Gene lists read by software from the paper's tables and supplementary files (Rummagene). Names were converted to human gene symbols, whatever the organism studied; row order is not kept.

Genes (34): CNTN5 UCN CACNA1C NEFL GDNF CACNA1D CAMK2G KCNQ1 CAT FXN SLC17A8 NR3C1 CD4 KARS1 CBS SNAP25 CHRNA10 KCNJ10 WHRN GPHN OTOF OPA1 MT-ND1 NTRK2 SLC6A4 GJD2 CHRNA9 GRIA3 BDNF SOD1 CACNA1A PTPN11 GJA1 PVALB
Column: ijms-26-05804.nxml-Table_A1-Gene

Genes (35): EGF OTOF CACNA1D SLC12A5 GSR PVALB GPHN CAT NR3C1 SLC6A4 GFAP MAP2 KCNQ1 CACNA1A SCT NTRK2 GRIN1 CREB1 EGR1 BDNF TH SYP SLC17A6 SNCA OPA1 CALB1 FOS JUN CHRNA4 KCNJ10 CALB2 SLC17A8 CNTF NEFL NCAM1
Column: ijms-26-05804.nxml-Table_A2-Gene

Genes (54): OTOF EGF NTF3 CACNA1C KCNQ1 CBS SLC17A8 BDNF HSPA8 JUN CREB1 SNCA TNF MAP2 GFAP CACNA1D CD4 SLC12A5 AGTR1 PDYN IL6 CNTF NTRK1 S100B CACNA1A SLC17A6 PTPN11 OPA1 SYP NR3C1 GDNF GPHN NEFL CALB1 FOS TH UCN SNAP25 EGR1 NCAM1 GRIN1 IL1B NTRK3 FGF2 KARS1 KCNJ10 SOD1 CALB2 SCT SLC6A4 FXN CAMK2G WHRN CACNA1E
Column: ijms-26-05804.nxml-Table_A3-Gene

Genes (27): GNB1 POMC BDNF CACNA1A DYRK1A CHAT SLC1A3 PVALB MT-CO2 EPRS1 TARDBP TBK1 OPRK1 SOD1 SPG7 DAB1 IGF1 PLA2G6 SLC16A1 CALM1 COMT TACR3 SHANK3 PRL MAPK1 KCND3 AKT1
Column: ijms-26-05804.nxml-Table_A4-Gene

Genes (30): SLC6A3 GABBR1 GABRA1 CNTF SGCE NOS2 RPS27A OXT PVALB DRD3 TSPO CACNA1A COMT HTR1A AKT1 HTR2A ACHE NOS1 MAPK1 DRD2 POMC MAPT TH BDNF CALB1 NTS SNCA HTR3A GAD1 FGF14
Column: ijms-26-05804.nxml-Table_A5-Gene

Genes (33): ATXN3 TSPO TACR3 VIP TACR1 SLC1A3 ATXN2 SLC1A2 NOS2 SPG7 CNTF ATXN7 MAPK3 IGF1 NPY SOD1 DAB1 FGF2 KCND3 BDNF CACNA1A AKT1 FGF14 POMC GAD1 TH MAPK1 SNCA CALB1 COMT TAC1 TFRC KIF1A
Column: ijms-26-05804.nxml-Table_A6-Gene

Genes (5): SYP GFAP BDNF SNAP25 PVALB
Column: ijms-26-05804.nxml-Table_1-HDP

Genes (10): GDNF NTF3 IL1B JUN NTRK2 NTRK1 IL6 CD4 NTRK3 CREB1
Column: ijms-26-05804.nxml-Table_1-HSIP

Genes (5): AKT1 TH BDNF DRD2 SOD1
Column: ijms-26-05804.nxml-Table_3-HDP

Genes (8): COMT IGF1 SLC6A3 SNCA MAPK1 NOS2 MAPK3 TARDBP
Column: ijms-26-05804.nxml-Table_3-HSIP

Paper: PMC12193441
